Source: Rummagene, which extracts columns of genes from supplementary tables. Genes are given as human symbols even where the study used another organism, and not in the table's order.

Genes (5): PRB3, C6orf47, CLIC1, GPANK1, BAG6
Column: OpenVetJ-14-3404.nxml-Table_2-Group; OpenVetJ-14-3404.nxml-Table_4-Group; OpenVetJ-14-3404.nxml-Table_5-Group; OpenVetJ-14-3404.nxml-Table_6-Group; OpenVetJ-14-3404.nxml-Table_7-Group

Paper: PMC11799618
